Source: Rummagene, which extracts columns of genes from supplementary tables. Genes are given as human symbols even where the study used another organism, and not in the table's order.

Genes (19): FTO THADA CDKAL1 NOTCH2 ADAMTS9 KCNQ1 TCF7L2 MTNR1B JAZF1 PPARG SLC30A8 IGF2BP2 WFS1 HHEX ZBED3 CDKN2A PRC1 HNF1B KCNJ11
Column: genes-08-00016.nxml--Nearest_Gene_s
Caption: and age of T2D diagnosis using linear regression and adjusting for gender and BMI (**Table 3**)  Results for single SNP association analyses with the age at T2D first diagnosisNOTCH2THADAADAMTS9IGF2BP2PPARGWFS1ZBED3CDKAL1JAZF1SLC30A8CDKN2AHHEXTCF7L2MTNR1BKCNJ11KCNQ1TSPAN8, LGR5PRC1FTO

Genes (18): JAZF1 PRC1 ZBED3 KCNJ11 WFS1 TCF7L2 MTNR1B CDKAL1 IGF2BP2 NOTCH2 SLC30A8 PPARG CDKN2A THADA HHEX KCNQ1 FTO ADAMTS9
Column: genes-08-00016.nxml--Gene

Paper: PMC5295011
